Gene lists read by software from the paper's tables and supplementary files (Rummagene). Names were converted to human gene symbols, whatever the organism studied; row order is not kept.

Genes (8): BDNF, CCL5, EPO, IL6R, MMP9, NTF4, PIGF, VEGFA
Column: v1.xml-Table_3-Unnamed_0; v1.xml-Table_4-Unnamed_0

Paper: PMC5879009
